Gene lists read by software from the paper's tables and supplementary files (Rummagene). Names were converted to human gene symbols, whatever the organism studied; row order is not kept.

Genes (146): DKK3, MANBA, CD9, TGFB1I1, PRSS23, TNXB, FAM114A1, RND3, MICAL2, P4HA2, BLVRA, PDLIM4, BMP1, CXCL8, TGFBI, EPAS1, SYNJ2, TBC1D19, CDC42EP3, S100A11, NR3C1, PLAU, SPP1, LGALS3, S100A6, SP100, PHLDA2, SPRY2, NPAS2, ATXN1, MGP, SLC12A8, RCAN1, ITGA6, COL1A2, FOXD1, NOL3, THBS2, BIRC2, GLIPR1, ACTN1, SERPINE1, NDRG1, EPS8, PCSK1, JUN, SAT1, AHNAK2, STK39, FNDC3B, DKK1, COL6A3, NT5E, DENND2A, CYP1B1, ARMCX1, TM4SF1, RAI14, CTSL, PDGFA, SIL1, RNASET2, IL11, IGFBP5, MXD4, TFPI2, ITGA4, HLA-B, F2RL1, DYSF, IGFBP3, HLA-A, COL5A2, EHD3, GEM, SEC14L2, HSPB3, ADGRG1, IL4R, CD59, BHLHE40, CHST3, ASS1, S100A10, PPP1R26, PGF, COL9A3, FOSL2, IFI16, ADORA2B, KRR1, NRP1, CREB3L1, LRRC17, COL3A1, PPIC, RIPOR1, EMP1, IGFBP7, HBEGF, SOCS1, KLF6, NEFL, EHD2, COTL1, GPC1, STK32B, SPATS2L, LZTS1, MPPE1, S100A4, IER3, PMP22, SFN, COL4A2, LOXL2, LOX, PYGB, COL6A2, ANXA4, POSTN, ENC1, COL6A1, FBN1, NID1, PTX3, GLRX, CAST, FHL2, CD44, SLC10A3, LYPD1, LMNA, BST1, PHLDA1, NTSR1, SEMA3A, COL16A1, UPP1, NBL1, TMEM158, MYOF, CRYAB, ADM, ADAM12, SPHK1
Column: supp_078827.121_Supplemental_Table_2.xlsx-Signature_EWS-FLI1_targets-Unnamed_2
Caption: Supplemental Material

Genes (27): FLI1, NPY1R, GYG2, SH2D1A, GLI1, SLC15A2, RET, ELN, CDH12, FCGRT, WWOX, PPP1R1A, PEG3, EPHB3, CRLF1, GSTM4, DAB1, NR0B1, SSX3, NKX2-2, TPSAB1, EWSR1, HOOK1, NEB, CNTNAP2, C7, GAS1
Column: supp_078827.121_Supplemental_Table_2.xlsx-Signature_EWS-FLI1_targets-Unnamed_19
Caption: Supplemental Material

Paper: PMC8284321
